Paper: PMC5006166 (part 22 of 26)
Source: Rummagene, which extracts columns of genes from supplementary tables. Genes are given as human symbols even where the study used another organism, and not in the table's order.

Column: srep32404-s2.csv--gene_23
Caption: Supplementary Information
Genes (2487): AADAC, ABCA1, ABCA12, ABCA13, ABCA4, ABCA7, ABCB5, ABCC1, ABCC5, ABCC6, ABCC9, ABCG2, ABHD16A, ABI3BP, ABLIM1, ABLIM3, ABO, ABRAXAS2, ABTB2, ACAD11, ACAN, ACBD6, ACKR1, ACO1, ACOT9, ACOXL, ACSM1, ACSS1, ACTA2, ACTG1, ACTN4, ADA2, ADAD1, ADAM10, ADAM12, ADAM22, ADAM23, ADAM28, ADAM32, ADAMTS12, ADAMTS16, ADAMTS17, ADAMTS18, ADAMTS6, ADAMTS9, ADAMTSL1, ADAMTSL3, ADARB1, ADARB2, ADCY10, ADCY8, ADCY9, ADD2, ADGRD1, ADGRF1, ADGRF5, ADGRL2, ADGRL3, ADPRS, ADRA1B, ADRA1D, AEBP1, AFAP1, AFF1, AGBL1, AGBL3, AGER, AGPAT1, AGTR1, AGTR2, AHCYL2, AHRR, AIF1, AIFM2, AIG1, AJAP1, AK5, AK9, AKAP1, AKAP12, AKAP13, AKAP19, AKAP6, AKAP7, AKAP9, AKNA, AKNAD1, AKR1C3, AKR1C8, ALCAM, ALDH1A2, ALDH1L1, ALDH2, ALDH9A1, ALG6, ALG8, ALK, ALKBH8, ALOX15, ALPK1, ALPL, ALX4, AMPH, ANGPT1, ANGPTL4, ANK1, ANK2, ANK3, ANKMY2, ANKRD11, ANKRD12, ANKRD17, ANKRD22, ANKRD26, ANKRD44, ANKRD6, ANKS1A, ANKS1B, ANO2, ANO3, ANO4, ANPEP, ANXA11, ANXA4, ANXA5, ANXA9, AOX1, AP1G1, AP1S3, APBB1IP, APCDD1, APEH, APLP2, APOBEC3H, APOBEC4, APOC1, APOLD1, APOM, APTX, AQR, ARAP2, ARB2A, ARC, ARG1, ARHGAP10, ARHGAP11B, ARHGAP15, ARHGAP20, ARHGAP24, ARHGAP26, ARHGAP31, ARHGAP35, ARHGAP42, ARHGEF10, ARHGEF18, ARHGEF28, ARHGEF3, ARID1B, ARID3A, ARID5B, ARK2C, ARL15, ARL8B, ARMC9, ARMH4, ARNT2, ARPC5, ARSG, ARVCF, ASAP1, ASCC2, ASPA, ASPH, ASTN1, ASTN2, ASXL3, ATCAY, ATE1, ATF6, ATF7, ATG5, ATL1, ATM, ATOH7, ATP10A, ATP10B, ATP11A, ATP13A4, ATP2B4, ATP2C2, ATP6V0A4, ATP6V1B1, ATP6V1C2, ATP8A1, ATP8A2, ATP8B1, ATP9A, ATRNL1, ATXN1, ATXN2, ATXN2L, AUH, AUP1, AVEN, AVL9, B3GAT2, B4GALNT3, BABAM1, BABAM2, BACH1, BAG6, BAIAP2L1, BANK1, BANP, BARX2, BAZ1A, BAZ1B, BAZ2B, BBOX1, BBS5, BBS9, BCAP29, BCAR1, BCAS1, BCAS3, BCAT1, BCHE, BCL11A, BCL11B, BCL2, BCL2L11, BCO2, BCR, BDNF, BEND7, BFSP2, BICD1, BID, BIN1, BIN2, BIVM, BLK, BLM, BLMH, BLTP3A, BMAL1, BMAL2, BMP5, BMP6, BMPER, BMPR1A, BNC2, BORCS7, BORCS8, BPIFA1, BPIFA3, BPIFC, BRD1, BRD2, BRINP2, BRINP3, BRIP1, BSG, BSN, BTBD10, BTN2A1, BTN3A2, BTRC, C12orf42, C12orf56, C12orf75, C14orf132, C14orf39, C17orf78, C1QTNF7, C1orf159, C1orf174, C2, C22orf31, C2CD2, C6orf47, C6orf58, C7, C8B, C8orf34, CA10, CAB39L, CABS1, CACNA1A, CACNA1C, CACNA2D1, CACNA2D2, CACNA2D3, CACNA2D4, CACNB1, CACNB2, CACNB4, CACNG2, CADM1, CADM3, CADPS, CADPS2, CALCA, CALCR, CALD1, CALN1, CAMK1G, CAMK2B, CAMK2D, CAMK4, CAMKK1, CAMKMT, CAMSAP1, CAMTA1, CANX, CAPN14, CAPN2, CAPN7, CAPSL, CAPZB, CARD9, CARMIL1, CASP8, CASP8AP2, CASQ2, CAST, CASZ1, CATSPER3, CATSPERB, CAV2, CBX7, CCDC102A, CCDC146, CCDC148, CCDC170, CCDC3, CCDC33, CCDC38, CCDC68, CCDC69, CCDC81, CCDC83, CCDC91, CCHCR1, CCM2, CCND1, CCND3, CCNJL, CCNY, CCR2, CCSER1, CCT2, CD160, CD163, CD163L1, CD200, CD226, CD247, CD276, CD2AP, CD3E, CD44, CD53, CD55, CD6, CD74, CD80, CDC37, CDC42, CDC42BPA, CDC42BPB, CDC42BPG, CDC42SE1, CDCA7L, CDCP1, CDH12, CDH13, CDH15, CDH2, CDH23, CDH26, CDH4, CDH5, CDH8, CDH9, CDK10, CDK12, CDK14, CDK5RAP1, CDK5RAP2, CDK6, CDK8, CDKAL1, CDKN1B, CDKN2A, CDKN2B, CDSN, CDYL, CELA1, CELF2, CEMIP, CEMIP2, CENPP, CENPQ, CEP112, CEP152, CEP57L1, CEP89, CEP95, CERS6, CES1, CES5A, CETP, CFAP43, CFAP47, CFAP58, CFAP65, CFAP69, CFAP77, CFB, CFDP1, CFH, CFHR3, CFTR, CHD6, CHEK2, CHL1, CHMP4C, CHN1, CHN2, CHRM5, CHRNA1, CHRNA3, CHRNA5, CHRNA6, CHRNG, CHST11, CHST15, CHST3, CHST8, CIITA, CILK1, CILP, CILP2, CISD1, CKAP5, CKM, CLASP2, CLCA1, CLCN6, CLDN10, CLDN14, CLDN2, CLEC12B, CLEC16A, CLEC4M, CLINT1, CLPTM1L, CLSTN2, CLTCL1, CLYBL, CMIP, CMTM7, CMTM8, CMTR1, CNDP1, CNDP2, CNGB3, CNNM2, CNOT1, CNOT2, CNPY3, CNTN1, CNTN4, CNTN5, CNTN6, CNTNAP2, CNTNAP4, CNTNAP5, CNTRL, COA8, COG3, COG5, COL11A1, COL11A2, COL12A1, COL13A1, COL14A1, COL18A1, COL19A1, COL1A2, COL22A1, COL23A1, COL25A1, COL26A1, COL28A1, COL2A1, COL4A1, COL4A2, COL4A3, COL4A4, COL5A1, COL8A2, COL9A3, COLEC12, COLGALT1, COMMD1, COMMD10, CORIN, CORO7, COTL1, COX7B2, CPAMD8, CPB1, CPEB4, CPED1, CPLX2, CPM, CPNE4, CPNE7, CPNE9, CPS1, CPT1A, CPVL, CR1, CRADD, CRB1, CREB3L2, CREBL2, CRHR1, CRMP1, CRNKL1, CRP, CRTC1, CRTC3, CRX, CRYAA, CRYL1, CSGALNACT1, CSMD1, CSMD2, CSMD3, CSNK2A1, CSNK2A2, CSRNP3, CSRP1, CST2, CSTA, CT83, CTDSPL, CTIF, CTNNBL1, CTNND2, CTSH, CTU2, CUBN, CUL9, CUX1, CUX2, CXADR, CXCL12, CYB5A, CYB5B, CYP1B1, CYP27C1, CYP2C8, CYP4F22, CYP4F8, CYP7B1, CYRIB, CYTH1, DAAM1, DAB1, DAB2, DACH1, DAGLA, DAP, DARS1, DBN1, DBNDD1, DBNL, DCAKD, DCBLD1, DCC, DCDC1, DCDC2, DCHS1, DCHS2, DCLK1, DCLK2, DCLK3, DCP1B, DCST1, DCSTAMP, DCT, DCUN1D5, DDR1, DDX31, DDX39B, DEF8, DENND10, DENND1A, DENND1B, DENND2A, DENND3, DENND4A, DENND4B, DEPDC5, DERA, DGKB, DGKH, DHODH, DHRS3, DHX16, DIDO1, DIO1, DIP2C, DKK3, DLC1, DLG2, DLGAP1, DMD, DMPK, DNAAF9, DNAH10, DNAH11, DNAH3, DNAH8, DNAH9, DNAJC16, DNAJC24, DNAJC6, DNASE2B, DNER, DNM3, DNMT3B, DNTTIP1, DOCK1, DOCK2, DOCK3, DOCK4, DOCK5, DOCK7, DOCK8, DOK6, DOT1L, DPEP1, DPF3, DPH2, DPP10, DPP8, DPY30, DPYSL2, DRAM1, DRD2, DRGX, DROSHA, DSCAM, DSCAML1, DSE, DSTYK, DTHD1, DTNB, DTWD2, DTX4, DUS4L, DUSP14, DUSP16, DUXA, DYNC1I1, DYNC2H1, DYSF, DZANK1, E2F1, E2F3, EBF1, EBF4, ECI2, ECM2, EED, EEPD1, EFCAB11, EFCAB14, EFCAB6, EFEMP1, EFHC2, EGFLAM, EHMT1, EHMT2, EIF2B3, EIF3A, EIF3F, EIF3K, EIF3L, EIF4G1, ELAVL4, ELF1, ELL, ELMO1, ELP1, EMC8, EMILIN2, EML2, EML6, ENAH, ENPEP, ENPP3, EPHA5, EPHX1, EPO, EPSTI1, ERAP2, ERBB3, ERC2, ERCC4, ERG, ERGIC1, ERICH1, ERICH3, ERN2, ERO1A, ERO1B, ERP44, ESPL1, ESR1, ESRRG, ETAA1, ETFB, ETV6, EVA1C, EXOC1, EXOC4, EXOSC2, EXT1, EYA1, EYA2, EYA4, EYS, F13A1, F2, FA2H, FADS1, FAM110B, FAM124B, FAM133A, FAM135B, FAM149A, FAM184B, FAM217A, FAM227B, FAM234A, FAM3C, FAM53B, FAM78B, FANCA, FARP1, FARS2, FARSA, FASTKD2, FAT1, FAT3, FBLIM1, FBLN2, FBN2, FBXL17, FBXL20, FBXL7, FBXO11, FBXO15, FBXO21, FBXO38, FBXO42, FBXW11, FCER1A, FCGR2A, FDFT1, FECH, FEN1, FER, FERRY3, FGD5, FGD6, FGF10, FGF12, FGF14, FGG, FGGY, FHIT, FHOD3, FKBP6, FKTN, FLACC1, FLNB, FLOT1, FMN1, FMN2, FMNL2, FN1, FNBP1L, FNDC8, FOLR1, FOS, FOXE1, FOXK1, FOXN3, FOXO3, FOXP1, FOXP2, FRA10AC1, FREM1, FREM2, FRMD3, FRMD6, FRMD7, FRMPD2, FRMPD4, FRY, FSTL4, FUT2, FUT7, FXN, FXYD1, FXYD3, G6PD, GABBR1, GABBR2, GABRB1, GABRB2, GABRB3, GABRG3, GADL1, GAL, GALNT10, GALNT13, GALNT14, GALNT17, GALNT18, GALNT5, GALNTL5, GALNTL6, GALP, GAP43, GAREM1, GARIN2, GAS7, GATA3, GATAD2A, GATAD2B, GBE1, GCKR, GDF5, GEMIN7, GET1, GFAP, GFOD1, GFRA1, GFRA3, GGT1, GIGYF1, GJB2, GK, GLI2, GLI3, GLIS2, GLIS3, GLT1D1, GLT8D2, GMDS, GNA12, GNA14, GNA15, GNAI1, GNAO1, GNAS, GNG4, GNG7, GNL3, GNPTAB, GOLGA1, GOLGA3, GOLGB1, GOLM1, GP1BA, GP6, GPA33, GPALPP1, GPANK1, GPATCH1, GPC5, GPC6, GPLD1, GPM6A, GPR137C, GPR149, GPR156, GPR158, GPR160, GPR183, GPR19, GPR35, GPR37, GPR65, GPR88, GRAMD1B, GRB10, GRB2, GREB1, GRIA4, GRID1, GRID2, GRIK1, GRIK4, GRIN2A, GRIN2B, GRIN3A, GRIP1, GRK4, GRK5, GRM1, GRM5, GRM7, GRM8, GSAP, GSDMA, GSDME, GSG1, GSG1L, GSTA4, GSTM1, GTF2F1, GTF2H1, GTF2H4, GUCY1A1, GUCY1A2, GYPC, HAO1, HAUS1, HBA1, HBB, HBG1, HBZ, HCFC2, HDAC4, HDAC7, HDAC9, HECTD4, HEPHL1, HFE, HHLA2, HIBCH, HIC2, HIF1AN, HIF3A, HINT3, HIP1, HIRA, HIVEP1, HIVEP3, HK2, HLA-B, HLA-C, HLA-DOB, HLA-DPA1, HLA-DPB1, HLA-DQA2, HLA-DQB1, HLA-DRA, HLTF, HMCN1, HMCN2, HNF1A, HNF4G, HNRNPAB, HORMAD2, HOXC4, HPSE, HPSE2, HROB, HS3ST3A1, HS3ST4, HS6ST3, HSD11B1, HSD17B12, HSDL2, HSPA14, HSPA1B, HSPA1L, HSPB8, HSPE1-MOB4, HTR1E, HTR7, HTT, HYCC1, HYDIN, HYKK, IBSP, ICA1, ICAM1, ICAM3, ICAM5, IDO2, IDUA, IFIT1B, IFNGR1, IFNL3, IFNLR1, IFRD1, IFT74, IFT80, IGF2BP1, IGF2BP2, IGF2R, IGLL1, IGSF21, IKZF2, IKZF3, IL10, IL10RB, IL12B, IL12RB2, IL13, IL17F, IL17RA, IL17RC, IL17RD, IL17REL, IL18, IL18R1, IL1RAP, IL21R, IL23R, IL26, IL27, IL33, IL33R, IL36B, IL38, IL40, IL5RA, IL6R, IL7R, ILDR1, ILF2, ILF3, ILRUN, IMMP2L, IMPG2, INAVA, INO80, INPP4B, INPP5A, INPP5B, INSIG2, INTS11, INTS13, INTS2, IP6K3, IPCEF1, IPMK, IPO11, IPO8, IQGAP2, IQSEC1, IQSEC3, IRAG1, IRAG2, IRAK3, IRAK4, IREB2, IRF4, IRF5, IRS1, ISG20, ITCH, ITFG1, ITGA4, ITGA8, ITGA9, ITGAM, ITGAX, ITGB8, ITIH5, ITPA, ITPK1, ITPKB, ITPR1, ITPR3, ITPRID2, ITSN1, IZUMO1, JADE2, JAG1, JAML, JARID2, JAZF1, JMJD4, JPH1, JPH3, KALRN, KANK1, KANSL1L, KAT2B, KAZN, KBTBD12, KCNAB1, KCNAB2, KCNB1, KCNB2, KCND2, KCNG2, KCNH1, KCNH8, KCNIP1, KCNIP4, KCNJ6, KCNK10, KCNK12, KCNK17, KCNK2, KCNK5, KCNMA1, KCNN3, KCNQ1, KCNQ3, KCNQ4, KCNQ5, KCNT2, KCNU1, KCTD10, KCTD16, KDM1A, KDM3A, KDM4C, KHDRBS2, KIAA0040, KIAA0319L, KIAA1217, KIAA1549L, KIAA1671, KIAA1958, KIF13B, KIF16B, KIF1B, KIF20B, KIF26B, KIFC3, KIRREL1, KIRREL3, KITLG, KIZ, KLF12, KLF5, KLHL22, KLHL32, KLHL33, KMT5C, KPNA5, KRT1, KRT33A, KRT73, KSR2, KYNU, L3MBTL4, LACTB2, LAMA2, LAMA3, LAMB1, LAMC2, LAMC3, LARGE1, LARGE2, LARP6, LARS2, LBX1, LCOR, LCT, LDLRAD4, LEKR1, LEMD2, LEPROTL1, LGALS13, LGMN, LGR4, LHFPL2, LHFPL3, LHFPL5, LHFPL6, LHX6, LIFR, LILRB4, LIMCH1, LIN28A, LIN7C, LINGO2, LLGL1, LMBRD2, LMNTD1, LMTK1, LNX2, LOXHD1, LOXL1, LPCAT1, LPIN2, LPP, LPXN, LRBA, LRIG1, LRMDA, LRP2, LRP5, LRPAP1, LRRC2, LRRC20, LRRC31, LRRC34, LRRC4C, LRRC7, LRRIQ4, LRRK2, LRRTM4, LSM11, LSM4, LSP1, LSS, LST1, LTA, LTA4H, LTBP1, LTBP2, LTC4S, LTF, LUC7L, LUZP1, LXN, LY6D, LY6G6C, LY6G6F, LY6K, LYN, LYST, LZTR1, LZTS2, MACF1, MAD1L1, MAGI1, MAGI3, MAGOH, MAK, MAML1, MAML2, MAOA, MAP2K5, MAP3K19, MAP3K5, MAP3K7, MAP3K8, MAPK10, MAPK4, MAPKAP1, MAPT, MARK3, MARK4, MAST4, MATN2, MBP, MBTPS2, MC1R, MCAT, MCC, MCCC2, MCF2L, MCHR2, MCPH1, MCTP2, MDGA2, ME2, MEAF6, MECOM, MED13, MED24, MED27, MEF2C, MEF2D, MEGF11, MEGF9, MERTK, METTL24, METTL2A, MEX3C, MFHAS1, MGAT4C, MGAT5, MGAT5B, MGST2, MGST3, MIA2, MIA3, MICAL2, MICAL3, MICB, MIIP, MINDY4, MIS18BP1, MITF, MKKS, MKX, MLF1, MLLT10, MLLT3, MLX, MMAB, MME, MMP17, MMP2, MMP20, MMP25, MMP26, MMS22L, MN1, MNAT1, MOB3B, MOB4, MORC1, MPP4, MPP7, MPPED2, MPRIP, MRAS, MRPL37, MRPL4, MRPL43, MRPL47, MRRF, MS4A6A, MSH2, MSH3, MSH5, MSI2, MSRA, MSRB3, MST1, MTAP, MTCL1, MTDH, MTG1, MTHFD2L, MTHFS, MTMR3, MTURN, MTUS1, MTUS2, MTX1, MUC16, MUC21, MUCL3, MVB12A, MVB12B, MVK, MX2, MXI1, MXRA7, MYB, MYEF2, MYH14, MYH6, MYH7B, MYH9, MYL2, MYLK, MYLK4, MYNN, MYO15A, MYO16, MYO18B, MYO19, MYO1D, MYO3B, MYO5B, MYOF, MYOM2, MYPN, MYRIP, MYT1, NAA60, NAALADL2, NACA2, NACC2, NALCN, NALF1, NAP1L4, NAT8, NAV2, NAV3, NBAS, NBEA, NCAM2, NCAPH2, NCKAP5, NCOA6, NCOA7, NCOR2, NCR3, NDC80, NDFIP1, NDP, NDST1, NDST4, NDUFA13, NDUFB10, NDUFB6, NDUFB9, NEDD4, NEDD4L, NEDD9, NEGR1, NELFE, NELL1, NELL2, NF1, NFASC, NFATC2, NFIB, NFIC, NFKB1, NFKBIL1, NFRKB, NGF, NHS, NIBAN1, NID1, NIPA1, NIPAL4, NIPBL, NKAIN2, NKX2-3, NKX2-6, NLGN1, NLGN4X, NLRC5, NLRP1, NLRP11, NLRP13, NLRP4, NLRP9, NMNAT2, NMT1, NOC3L, NOD2, NOL4, NOL8, NOS1, NOTCH4, NOX4, NPAS2, NPAS3, NPLOC4, NPRL3, NPSR1, NR3C2, NR5A2, NRG1, NRG3, NRG4, NRIP1, NRP2, NRXN2, NRXN3, NSD1, NSF, NT5DC1, NTM, NTMT1, NTN1, NTNG1, NTNG2, NTRK2, NTRK3, NUDCD1, NUDT17, NUFIP1, NUGGC, NUP205, NUP210, NUP35, NUP37, NUP58, NUP62, NVL, NWD2, NXPE1, NXPE4, NXPH1, NXPH2, OARD1, OAS3, OBP2A, OCA2, OLA1, OLFM3, OLFML2B, ONECUT3, OPCML, OPRM1, OPTN, OR10J1, OR12D3, OR2L13, OR4A15, OR51B2, OR51B5, OR51B6, OR51E2, OR51F1, OR51I1, OR52I2, OR8A1, OR9Q1, OSBP2, OSBPL10, OSBPL1A, OSBPL2, OSBPL8, OSGIN1, OSM, OSTM1, OTOG, OTOGL, OTUD3, OTUD7A, P2RX7, P2RY12, P3H2, PACRG, PAG1, PALD1, PALM2AKAP2, PANK1, PANX1, PARD3, PARD3B, PARK7, PARP1, PARVA, PATJ, PAX8, PAX9, PBX1, PBX2, PC, PCCA, PCDH11X, PCDH15, PCDH7, PCDH9, PCIF1, PCMTD1, PCNP, PCNT, PCSK2, PCSK5, PCSK6, PDE10A, PDE11A, PDE1A, PDE1C, PDE3A, PDE4A, PDE4B, PDE4D, PDE6C, PDE6D, PDE7A, PDE7B, PDE8A, PDGFD, PDILT, PDSS1, PDZRN3, PEBP4, PELI2, PEPD, PEX14, PGBD1, PGLYRP3, PGR, PHACTR1, PHACTR3, PHEX, PHF2, PHF20, PHRF1, PIAS2, PIGN, PIGQ, PIGU, PIK3CB, PIK3CG, PIK3IP1, PIP5K1B, PITPNC1, PITRM1, PIWIL4, PKD2, PKD2L1, PKHD1, PKIA, PKNOX2, PLA2G3, PLA2G4A, PLA2G4C, PLA2G6, PLAGL1, PLB1, PLCB1, PLCE1, PLCG2, PLCL1, PLCL2, PLCXD3, PLD5, PLEKHA6, PLEKHA7, PLEKHD1, PLEKHG1, PLEKHM1, PLEKHM3, PLK3, PLOD1, PLPP3, PLPPR1, PLS1, PLS3, PLXDC2, PLXNA2, PLXNA4, PMEPA1, PNKD, PNO1, PNPLA5, PNPLA6, POC1B, PODN, PODXL, POLI, POLQ, POLR1D, POLR1H, POLR3C, POP4, POPDC1, POU2AF1, POU5F1, PPA2, PPAN, PPARA, PPARD, PPARGC1A, PPCDC, PPFIBP1, PPFIBP2, PPHLN1, PPIL2, PPM1H, PPP1R12B, PPP1R18, PPP2R1B, PPP2R2B, PPP4R3A, PPT2, PRB2, PRCP, PRDM10, PRDM11, PRDM14, PRDM15, PRDM16, PRDM7, PREX1, PREX2, PRICKLE1, PRICKLE2, PRIM2, PRKAA1, PRKAG2, PRKAR2B, PRKCA, PRKCE, PRKCH, PRKCQ, PRKG1, PRKN, PRL, PRMT1, PRMT7, PRMT8, PRNP, PROM1, PRPF18, PRR16, PRR5, PRR5L, PRRC2A, PRUNE1, PSAT1, PSCA, PSMA4, PSMB4, PSMD3, PSORS1C1, PSORS1C2, PTBP3, PTCH2, PTCHD1, PTGES, PTGFR, PTGIR, PTGS2, PTHLH, PTPDC1, PTPN14, PTPN2, PTPN21, PTPN9, PTPRC, PTPRD, PTPRE, PTPRG, PTPRJ, PTPRK, PTPRM, PTPRN2, PTPRR, PTPRT, PUM1, PVALEF, PXDNL, PXK, PXMP4, PYGL, PYROXD2, QSER1, QTGAL, R3HDM1, RAB10, RAB14, RAB20, RAB3C, RAB40C, RAB5A, RAB6B, RABGAP1L, RAC2, RAD1, RAD21, RAD51B, RAI14, RALY, RAMP1, RANBP1, RANBP17, RANBP3L, RAP1GAP2, RAPGEF1, RARRES1, RASAL2, RASGEF1C, RASGRF1, RASGRF2, RASGRP3, RASL10B, RASSF5, RAVER1, RBFOX1, RBFOX2, RBL2, RBM11, RBM26, RBMS3, RBP1, RBP4, RCAN2, RCL1, RCVRN, RDH5, RECQL, RELA, RELN, REPS2, RERG, RFC2, RFT1, RFTN1, RFX2, RFX3, RGMA, RGS12, RGS14, RGS6, RGS7, RHBDL1, RHD, RHPN2, RIC8B, RIIAD1, RIMBP2, RIMS1, RIN3, RIPK4, RIT1, RIT2, RMDN2, RNF144B, RNF149, RNF150, RNF152, RNF181, RNF182, RNF220, RNF39, RNF43, RNF5, RNF7, RNGTT, RNLS, ROBO1, ROBO2, ROR1, ROR2, RORA, RORB, RORC, RPA3, RPE65, RPGRIP1L, RPRD2, RPS11, RPS6KA2, RPS6KA5, RPTOR, RRBP1, RRM1, RSBN1, RSPH1, RSPH4A, RSPO2, RSRP1, RSU1, RTF2, RTP3, RUNDC3B, RUNX1, RUNX1T1, RUNX2, RWDD1, RXFP2, RXRB, RYR2, RYR3, S1PR2, SAFB2, SAMD12, SAMD14, SAMD4A, SAMD9L, SAMM50, SAR1A, SARNP, SASH1, SATB1, SATB2, SAXO1, SBF1, SBF2, SCAI, SCAND3, SCAPER, SCCPDH, SCD5, SCFD2, SCG3, SCHIP1, SCML4, SCN1A, SCN2B, SCN3A, SCN7A, SCN8A, SCNN1B, SCTR, SCUBE1, SDC2, SDK2, SEC13, SEC16B, SEC23A, SECTM1, SEL1L3, SELENOW, SEMA3A, SEMA3C, SEMA3E, SEMA4G, SEMA5A, SEMA6B, SEMA7A, SENP6, SERAC1, SERGEF, SERINC5, SERPINA1, SERPINB5, SERPINE2, SERPINE3, SERPING1, SETBP1, SEZ6L, SEZ6L2, SF3B1, SFMBT1, SFRP1, SFSWAP, SFTA2, SFTPD, SGCD, SGCZ, SGIP1, SGK1, SGMS1, SGPL1, SGSM1, SH2B3, SH3BP5, SH3GL2, SH3RF1, SH3TC1, SHANK2, SHC4, SHISA6, SHISA9, SHKBP1, SHQ1, SHROOM3, SIAH3, SIM1, SIPA1L1, SIPA1L3, SIRPA, SIRT4, SIX6, SKAP1, SKIC2, SKIL, SLC10A7, SLC12A8, SLC12A9, SLC13A1, SLC13A3, SLC14A1, SLC14A2, SLC15A1, SLC15A4, SLC17A3, SLC17A5, SLC17A8, SLC19A3, SLC1A2, SLC1A3, SLC22A1, SLC22A12, SLC22A2, SLC22A3, SLC24A2, SLC24A3, SLC24A5, SLC25A37, SLC25A43, SLC26A3, SLC26A5, SLC26A9, SLC28A1, SLC29A3, SLC2A11, SLC2A13, SLC2A9, SLC30A6, SLC30A8, SLC35D2, SLC35F1, SLC35F3, SLC35F4, SLC36A4, SLC38A7, SLC39A1, SLC39A11, SLC39A8, SLC44A4, SLC45A2, SLC47A1, SLC4A4, SLC4A5, SLC5A11, SLC5A12, SLC67A1, SLC6A13, SLC6A17, SLC6A20, SLC6A3, SLC6A5, SLC7A8, SLC7A9, SLC8A1, SLC8A3, SLC9A1, SLC9A9, SLCO1B1, SLCO5A1, SLF2, SLIT1, SLIT2, SLIT3, SLX4, SMAD1, SMAD3, SMAD7, SMAP2, SMARCA2, SMARCA4, SMC6, SMG6, SMIM8, SMOC1, SMOC2, SMTN, SMU1, SMYD2, SMYD3, SNAP47, SNCA, SND1, SNRNP48, SNRPC, SNRPD3, SNTA1, SNTB1, SNTG1, SNX13, SNX27, SNX29, SNX6, SNX9, SOAT1, SORBS1, SORBS2, SORCS1, SORCS2, SORCS3, SORL1, SOX17, SOX6, SP1, SP100, SP7, SPAG16, SPAST, SPATA13, SPATA2L, SPATA33, SPATA6L, SPATS2L, SPEF2, SPEN, SPHKAP, SPIDR, SPINK8, SPINT1, SPIRE1, SPOCK3, SPON1, SPRED3, SPSB1, SPSB4, SPTA1, SPTBN1, SPTBN4, SPTBN5, SQOR, SRBD1, SRCIN1, SRFBP1, SRGAP1, SRP72, SRPK1, SRRM4, ST6GALNAC3, ST8SIA2, ST8SIA6, STAMBPL1, STARD13, STARD3NL, STAT3, STAT4, STIM1, STIMATE-MUSTN1, STK10, STK11, STK24, STK26, STK3, STK31, STK32A, STK32B, STK32C, STK36, STK38L, STK40, STMN2, STON2, STOX1, STOX2, STPG2, STRN3, STXBP5, STXBP6, SULF2, SULT1B1, SULT2B1, SULT4A1, SUMF2, SURF4, SUSD5, SUV39H2, SV2C, SVEP1, SVIL, SWAP70, SYCE3, SYK, SYNDIG1, SYNE1, SYNJ2, SYNJ2BP, SYNPO, SYT1, SYT14, SYT17, SYT9, TAB2, TACC1, TACC2, TACC3, TAF15, TAF3, TAF4, TAF5L, TAFA1, TAFA2, TAFA5, TANC1, TANC2, TAP1, TAP2, TBC1D1, TBC1D21, TBC1D22A, TBC1D26, TBC1D2B, TBC1D31, TBC1D5, TBC1D9, TBCA, TBCEL, TBCK, TBX10, TBX2, TBXAS1, TCERG1, TCF19, TCF3, TCF4, TCF7L1, TCF7L2, TCP11, TDO2, TECPR1, TECRL, TECTB, TEKTL1, TENM1, TENM2, TENM4, TERT, TESK2, TESMIN, TESPA1, TET2, TEX36, TFAP2B, TFAP2D, TFB1M, TFDP2, TFF1, TFR2, TGFB1, TGFB2, TGFBR2, TGFBR3, THBD, THOC1, THRB, THSD7A, THSD7B, TIAM1, TIAM2, TICRR, TIMELESS, TIMM21, TIMM23, TIMP2, TIMP3, TIPARP, TIRAP, TJAP1, TJP2, TLL1, TLN2, TLR1, TLR10, TM7SF2, TM7SF3, TM9SF4, TMC1, TMC2, TMCO1, TMEM108, TMEM132B, TMEM132C, TMEM132D, TMEM183A, TMEM201, TMEM213, TMEM233, TMEM248, TMEM254, TMEM258, TMEM39A, TMEM51, TMEM79, TMEM87A, TMPO, TMPRSS15, TMPRSS4, TMPRSS6, TMTC2, TNFAIP3, TNFRSF11A, TNFRSF11B, TNFRSF13B, TNFRSF19, TNFSF15, TNIK, TNIP1, TNKS, TNNT2, TNNT3, TNPO3, TNR, TNRC6B, TNS1, TNXB, TOGARAM1, TOMM40, TOP3B, TOPAZ1, TOX2, TP63, TP73, TPM4, TPPP, TPTE2, TRAPPC11, TRAPPC3, TRAPPC9, TRDMT1, TRDN, TREM1, TRIM10, TRIM15, TRIM31, TRIM33, TRIM39, TRIM41, TRIM46, TRIM9, TRMT2A, TRMT9B, TRPM3, TRPM8, TRPS1, TRRAP, TSBP1, TSHR, TSHZ2, TSLIG3B, TSPAN11, TSPAN14, TSPAN15, TSPAN18, TSPEAR, TSPYL5, TSSK6, TTC3, TTC7A, TTC7B, TTL, TTLL6, TUBD1, TUBGCP3, TUSC3, TXNRD2, TYK2, TYMP, TYRO3, UBA6, UBASH3B, UBE2D2, UBE2J1, UBE2L3, UBE2Q2, UBE2V1, UBE4B, UBLCP1, UBQLNL, UBR7, UBXN10, UBXN11, UBXN4, UCK2, UGGT2, UGT1A10, UGT2B7, UGT3A2, UHRF1, ULK4, UMOD, UMODL1, UNC13C, UNC5C, UNC5D, UNCX, UPB1, UPK1B, UQCC1, UQCC2, UROC1, USF3, USP3, USP40, USP43, USP47, USP53, USP8, UST, UTRN, VANGL1, VARS2, VASH2, VAT1L, VAV1, VAV2, VAX2, VDR, VEZT, VIT, VLDLR, VMP1, VOPP1, VPS13B, VPS37A, VRK1, VRK3, VSIG2, VSTM1, VSTM2A, VSTM4, VTI1A, VWA3B, VWA7, VWA8, VWF, WAPL, WASL, WDFY3, WDFY4, WDPCP, WDR12, WDR20, WDR25, WDR33, WDR37, WDR72, WDR82, WHRN, WIPF1, WIPF2, WIPF3, WLS, WNK2, WNT16, WNT3, WNT3A, WNT4, WRN, WWC1, WWOX, WWP2, WWTR1, XIRP2, XKR4, XKR6, XKR9, XPO7, XRN1, XYLT1, YDJC, YEATS2, YES1, YJEFN3, ZAN, ZBP1, ZBTB11, ZBTB20, ZBTB38, ZBTB46, ZBTB7C, ZC3H3, ZC3HAV1, ZDHHC17, ZDHHC19, ZDHHC6, ZFAT, ZFHX3, ZFP90, ZFP91, ZFPM2, ZFYVE28, ZGPAT, ZHX2, ZKSCAN3, ZMAT4, ZMIZ1, ZMYND11, ZNF112, ZNF165, ZNF207, ZNF229, ZNF276, ZNF282, ZNF311, ZNF318, ZNF365, ZNF366, ZNF385B, ZNF395, ZNF396, ZNF407, ZNF423, ZNF468, ZNF488, ZNF516, ZNF555, ZNF607, ZNF608, ZNF652, ZNF667, ZNF71, ZNF732, ZNF784, ZNF789, ZNF81, ZNF827, ZNF83, ZNF844, ZRANB3, ZSCAN12, ZSCAN26, ZSCAN31, ZSWIM3
